Paper: PMC12647436
Gene lists read by software from the paper's tables and supplementary files (Rummagene). Names were converted to human gene symbols, whatever the organism studied; row order is not kept.

Column: 40348_2025_Article_203.nxml-Table_2-Affected_Gene
Genes (11): ACE AGT BBS4 COL4A3 CYP24A1 FREM1 NOTCH2 NPHS2 PKD1 PKHD1 TBC1D8B

Column: 40348_2025_203_MOESM1_ESM.docx-0-Gene_Symbol
Genes (24): ACE AGT BBS4 CLCN5 COL4A3 COL4A5 COQ6 COQ8B CYP24A1 FREM1 HNF1B INF2 LAMB2 NOTCH2 NPHS1 NPHS2 PAX2 PKD1 PKHD1 SLC34A1 TBC1D8B TRPC6 UMOD WT1
